Gene lists read by software from the paper's tables and supplementary files (Rummagene). Names were converted to human gene symbols, whatever the organism studied; row order is not kept.

Genes (811): BRD4, KLF6, OSBPL8, PARP15, ANP32A, SKAP2, SYF2, RAP1GAP2, LAIR1, NDUFV1, LUC7L3, SON, USP8, PGK1, CPNE1, BAZ1B, N4BP2L2, FGD3, SECISBP2, PSMA4, PLAC8, YWHAQ, RAB10, SPOCK2, DEK, NIN, DDX46, GIMAP2, PHF3, EIF3A, PARP1, PCBP2, GANAB, SCAF11, TNKS2, RORA, IFITM2, FTH1, SKAP1, TFDP2, NASP, ZNF292, EEF2, SRRM1, EAPP, CD48, HECTD1, PNISR, LBR, ARF1, C11orf58, LGALS1, POLR2A, RAB27A, NPM1, PRKAA1, MPHOSPH8, ANKHD1, CD160, TPM3, RSRP1, HLA-E, HNRNPH1, CCNL1, PRPF40A, UHMK1, YIPF4, TMEM123, UFM1, CCNH, HNRNPA0, EIF4G1, UBLCP1, TRA2A, GOLGA7, PRRC2B, NR3C1, IKBKG, ZNF24, TPR, SMARCE1, UTRN, DDB1, TCEA1, ARFGAP2, AHNAK, PTPN6, ZNF493, PSIP1, SF3B1, LAPTM4A, S100A4, S100A9, HNRNPR, NCOR1, DENND4C, TXNIP, HSP90AA1, RPL27A, LMBRD1, COPZ1, AGTPBP1, ITGB1, DENND2D, NDFIP1, JAK1, ATRX, ABRACL, CD74, CCL5, HSPD1, BAZ1A, KIF5B, SHOC2, MDH1, USP33, HP1BP3, STARD3, VPS35, SRSF11, POLE3, TAOK3, PRDX2, WSB1, ITGAM, OGT, YTHDF2, ATP6AP1, LBH, RAB2A, GRSF1, AGGF1, ITM2B, CDK2AP2, HELZ, CLINT1, TCP1, CD44, STK10, ITGA4, DDX17, TSC22D3, CBX3, XAF1, ZRANB2, SET, ARPC1B, THUMPD1, CDK17, TMEM14B, ACTG1, SEC63, HMGB1, RAP1A, PSMB3, SRRM2, CORO1A, CD37, TMPO, STMN1, TAF15, APMAP, ADD3, NCR1, PTPRE, ACAP2, RASSF1, ERCC5, TOMM7, ERAP2, NRDC, XPO1, FUBP1, TMEM59, MTSS1, RNF213, SKP1, IFITM3, BUB3, VASP, GIMAP6, KPNB1, VPS4B, IFT25, TAP2, NSD1, PNN, PTK2B, BDP1, TMBIM4, HADHA, CD46, TLE1, EZR, RAB29, ERGIC2, UBXN4, RPS20, ZNF600, CREBRF, KLRG1, HLA-DRB1, TSNAX, GCC2, API5, AOAH, DGKD, EIF4B, MTPN, MIER1, PPP2R5E, TMEM87A, RPL41, RPIA, STX8, CYRIB, KAT6A, HUWE1, ATXN2L, TAF7, SRSF1, RBBP4, NFATC2IP, SATB1, RPS4X, RPL38, ARID1B, GBP2, HNRNPA3, LTB, SRPRA, CSNK1A1, LCP2, POLR2J3, ELF1, RAB7A, ARHGEF1, ACTB, MACF1, AKAP9, TNIK, AFF4, DAB2, NOP58, TTC3, DBI, CX3CR1, ARL6IP1, LCP1, ZAP70, RSL1D1, FHL3, STK4, CD8A, ZEB2, ROCK1, SAMD9, PHYKPL, KMT2C, SYTL3, SEC31A, ARHGAP30, P2RY8, PCMTD1, KLRD1, PCF11, ANXA6, UXT, AASDHPPT, ODF2L, RAF1, XCL1, CRBN, NKTR, ACTR3, MOB4, RBM3, ZNF207, CAP1, ZNF638, CAPRIN1, RPL9, STAT6, TC2N, GBP4, SHISA5, SMARCC2, RMDN3, PSMC6, HNRNPDL, TMED4, DUT, PRDM2, SLTM, ASH1L, CLEC2D, TTC14, STK26, EPC1, WDR1, DDX6, ARID4B, AP3B1, XRN2, RNF149, ITM2A, LAMP1, MYH9, ARHGAP25, MAX, CD52, SMCHD1, KMT2A, FAM111A, RAB37, KDM4C, DEDD2, ANKRD44, MRFAP1L1, KLRC3, PSD4, PLEK, CHST2, MT-CO2, PPP1CB, RPL35, PUM1, KLF2, DNAJA2, PAK2, PTPRC, RAB14, ST3GAL1, SDHA, ENO1, PHIP, PHF20L1, FERMT3, RAB11FIP1, PRMT2, GOLPH3, CANX, KMT2E, NAP1L1, FRYL, VPS26A, KIF2A, YPEL3, IL18RAP, FBL, NCKAP1L, TLN1, CCL3, JUNB, XRCC5, EPB41, ARID1A, BTN3A3, HNRNPF, KIR3DL1, HLA-A, PTBP1, OFD1, BIRC2, S100A6, SMARCC1, YARS1, CAPZB, KLRK1, APLP2, DNMT1, IRAK4, S100A8, MORF4L1, TMOD3, CTSD, FGFR1OP2, TMEM165, CEP350, MT-CO1, RPL7, VCP, TLE4, DDX21, RAD21, TMF1, ADAR, GID8, RPL31, ARAP2, ARPC5, HDDC2, HSPE1, BRWD1, CALM2, WNK1, S100A10, CPNE3, STOM, RSL24D1, ATP2B4, IDS, ATP6AP2, PPM1G, RBM6, CD53, PDGFD, ADH5, IL2RB, SEC11A, EIF3E, PDCD4, SERF2, ANXA7, SYTL1, SPEN, TGFBR2, CCT4, LY6E, ASAH1, MT-ND4L, FAM13B, ARF4, PLEKHG3, MT-ND5, G3BP1, RICTOR, PTPN4, SPN, ANP32E, TRIM56, EIF4A1, RPL23, LYPLA1, PET100, TMCO1, UBTF, SMARCA2, CALCOCO2, ACTR2, CORO1B, RASGRP1, RABGAP1L, ARPC4, TGFBR3, SPG7, BIN1, DUSP2, ATM, YWHAZ, NFAT5, SYNCRIP, RTN4, LENG8, PARP10, PNRC1, FCRL3, PTGDR, CST7, MYLIP, TNRC6B, PRMT1, UBE3A, PDCD6IP, DCAF8, DIP2A, SLC3A2, MYO1F, HLA-DRB5, SMIM7, SERINC3, CHD2, PIAS1, NUMA1, PPP4R3B, GZMB, GLTP, EML4, DNAJC7, HM13, RBM39, HNRNPD, LITAF, USP15, GAB3, NEMF, KRT10, CCT6A, KRAS, ARRB2, ATXN7L3B, MARCKSL1, TMX4, U2AF2, HNRNPK, SFPQ, PSTPIP1, TNFAIP3, LUC7L2, MT-ND6, BPTF, PTPN22, NUCKS1, FUS, EIF4G2, SRSF2, TPP2, SNRNP70, SH2D2A, U2SURP, TNFAIP8, BZW1, AAK1, GLOD4, GSN, CLK1, SLC38A2, SSH2, SELL, SETD2, MKRN1, UNC13D, CTSS, MT2A, GLUD1, GIMAP1, SP100, C1orf162, TMED9, GRB2, RPS11, FOXP1, BHLHE40, NFKBIB, FCRL6, RAPGEF6, PRPF38B, KLRC2, SETD5, MICU2, KDM2A, GON4L, ARHGAP15, MAT2B, SRSF3, BTN3A2, SNAP23, FNBP4, DOCK10, ERP44, ABI1, SETX, MDM4, ARL4C, NDUFC2, MYBL1, SRSF5, CDK12, CNDP2, PITHD1, EVL, NGLY1, DEF6, CCAR1, CAPZA1, STK17B, MYL12A, CHD9, PRRC2C, HSPA9, MYCBP2, TSN, ATF6B, KTN1, CHD1, RAP1B, PARVG, SNRK, PPP6C, RSBN1, CDC42, CAND1, TERF2IP, EHMT1, JMJD1C, HSP90AB1, SMARCA5, PTPN12, RBM38, BNIP2, DUSP1, SSB, GSAP, OCIAD1, DNAJB14, DAD1, CASP8, ANP32B, LEPROTL1, TRANK1, HLA-B, AIMP1, PCMT1, TUBB, CLN3, ZC3HAV1, GCHFR, SLU7, SMNDC1, ATG12, KDM5A, PSENEN, GGNBP2, CEBPB, PRPF8, BRD2, PYHIN1, MORC3, HNRNPA2B1, RBM4, SLFN5, VPS13C, MT1X, CHD3, SRSF4, XRN1, PRPF38A, PRP4K, RC3H1, RNH1, DNAJA1, CST3, SP110, LSM8, SLAMF7, XRCC6, HLA-C, TIA1, TUBA1A, POLR2B, RPS18, SH3KBP1, TAX1BP1, BCL11B, SORL1, TUBA1B, IFI16, MTG1, MYOM2, OSTF1, PPIH, HMGN2, TRAF3IP3, VPS36, TOMM20, RPL13A, USP47, IKZF1, ACIN1, CCT2, ZNF302, SPG11, HSD17B11, SENP6, TES, GPATCH8, PPP1R2, PPP2CA, STAG2, DCAF7, MAN1A2, PSMD13, RPS29, CD226, ZC3H13, CD164, ITSN2, ANXA2, SH2D1A, HNRNPC, RPA2, SMC5, DDX39B, ELOVL1, DR1, COPB1, HLA-F, ADCY7, PSAP, TGOLN2, TAF1D, EIF3F, TMC8, NDUFS5, DIAPH1, DNAJC8, PLD3, POLR2G, RHOBTB3, CELF2, NUCLEOLIN, FKBP11, EMB, PPHLN1, HNRNPM, RPL21, DOCK8, ARHGEF3, NFATC2, MED30, CEP78, PCSK7, UBC, STAT4, PREX1, RBL2, OS9, EIF4A2, CCDC88C, PRPF6, NPEPPS, MZT2B, UVRAG, ZNF800, UBB, EIF3G, TRA2B, THOC2, KHDRBS1, NGDN, DCAF5, FLI1, PPP3CC, IL2RG, ISG20, PUF60, IFI6, CLIC3, ANKRD10, TRIM22, CDC40, RNF125, USP34, ARGLU1, HLA-DQB1, C1D, HDAC7, PA2G4, RBM25, HSP90B1, TSPAN14, NEDD8, ACTR10, CSDE1, SPCS3, RPN2, CNN2, MAT2A, SDAD1, PSMD2, OSTM1, PEBP1, DDIT4, GPR174, SMG1, CYTH4, PPP2R1A, ADSS2, BRD10, SNRPF, CD7, TMEM256, SH3BP5, DDX5, NLRC5, HSPA5, B4GALT1, CENPC, HCLS1, REL, EIF3M, STARD7, SERINC1, RPL27, CHURC1, MAPRE2, DERL1, PCBP1, FIP1L1, HLA-DPA1, MBNL1, RPS17, NIPBL, MCTP2, PCM1, SPTAN1, HDAC1, DCK, HNRNPU, DHX36, RAP2B, FAM107B, ATF4, SYNE2, PKN1, DDX24, YTHDC1, LAIR2, UPF2, DYNC1H1, GPBP1
Column: 41514_2024_185_MOESM7_ESM.xlsx-NK_CD56-low-name

Genes (931): RORA, HLA-A, CTNNB1, ODF2L, RBL2, TLE4, GGNBP2, FAM32A, SETD2, TAF7, ITM2B, ERN1, UBXN4, ARL6IP1, SECISBP2, COL6A2, ARHGEF3, GPR174, SMARCA2, CLINT1, HM13, BDP1, CDK2AP2, KLF12, NSD1, DPYD, ZFP36, MTG1, SH2D1A, TSTD1, MCM3AP, EIF4A1, RPL29, MT2A, SYNGR1, GUK1, SRSF2, CSNK1A1, CHST2, RNF149, IGFBP7, ERP29, SKP1, GPBP1, ACTR3, NDUFB10, USP14, NUMA1, LRIF1, RPS20, VPS26A, TMBIM4, KIF2A, HSP90AA1, LGALS1, GLTP, DPM3, VIM, NDUFA12, RAB10, MIDN, SLAMF7, BRD2, TMC8, NACA, CORO1B, CAPZA2, ARHGAP25, HLA-DQA2, CLN3, JAK1, WDR33, ACTG1, HLA-DRB1, NCOR1, AOAH, HERC1, TIMP1, RNF19A, ANKRD11, CNN2, ACAP1, FIP1L1, NDUFB1, GBP4, TMEM50A, FGFR1OP2, ANKRD44, VPS36, TTC3, SAFB2, CD3G, EHMT1, SDHA, HNRNPD, HADHA, ACTB, NCAM1, BCL9L, PTPN4, NIFK, STK17B, C19orf53, P4HB, ATF7IP, AAK1, ARHGAP9, TERF2IP, CHD9, CHD3, UBE3A, ARHGAP15, HUWE1, RAP2B, LRRFIP1, HLA-C, RPL15, TLN1, PLEK, TACC1, IFNAR2, ARAP2, RNF187, TAOK3, RPL5, TC2N, GIMAP6, ASH1L, MPHOSPH8, IFITM3, RAB1B, INPP5D, RAB27A, YTHDC1, DDX23, OXA1L, SUPT16H, RNF166, RSBN1, EML4, SYNE1, SPATA13, LMAN1, BZW1, MYOM2, CD53, SLC38A10, UBTF, CD55, AFTPH, UCP2, DCAF7, N4BP2L2, SETD5, CCL3, UHMK1, XPO1, BAZ2A, ZNF148, PSMC6, TPP1, CX3CR1, UBN1, STAT3, RPL7A, EIF2AK2, EMB, NUCLEOLIN, ADAM10, RAB2A, ERAP2, SAMHD1, MRPL10, CD300A, SLTM, PDCD10, AGTPBP1, SDAD1, KHDRBS1, PPP1R2, RB1CC1, DOCK8, SLU7, PPP1R12A, OGT, CD99, FXYD5, JAK3, DNAJC8, PDCD6IP, SDF4, SELL, CD74, ECHDC1, RPL4, LAIR2, IL2RG, LBR, PIM1, CREB1, U2AF2, GOLGA4, CDC42SE1, DNAJA2, PNRC2, ZRANB2, SEC31A, SH3KBP1, ITM2A, BCLAF1, ZC3HAV1, MT-ND4L, NKG7, ARPC4, PYHIN1, RAB37, EFCAB14, CRBN, KLRC3, VMP1, ALOX5AP, KDM5A, ZNF292, CCL4, SMARCA5, SMG1, BRD10, HDDC2, DENND4C, MAP3K8, KMT2A, PAFAH1B1, MORC3, RHOC, MTPN, GIMAP1, CREBRF, MAN1A2, PPP4R3A, FCMR, RPLP1, PRRC2B, P2RY8, AFF4, SLFN5, BACC1, PDS5A, TGFBR3, RPS19BP1, KTN1, SNRPB2, DDX5, IGFLR1, SERF2, KIF21A, TSPO, TUBA1A, NCOA7, ZNF600, COMMD2, PNISR, SLAMF6, FYRD1, TTC16, IRAK4, RICTOR, BAZ1B, OFD1, CDK13, ARHGEF1, EEF1B2, RPL14, TXNIP, TMEM165, TAF3, DDX24, CEP78, ETNK1, ZEB2, ATP11B, AGGF1, RFTN1, COXFA4, USP34, MRPL51, NFATC2IP, NCOR2, FAM13B, ARHGEF6, CAST, MT-ND6, PAK2, ANKHD1, TM9SF2, PRDX2, TERF1, GDI1, RPL36AL, LMBRD1, USP4, NDUFA3, SON, HLA-B, USP15, SRRM1, TMEM219, RNMT, PHF3, RAB29, RBM25, RPL17, CDC40, FGL2, ARPC5, RRBP1, SNRK, HP1BP3, RPSA, RASA2, VPS4B, NOP58, NFKBIA, ANP32E, ARID4A, CD3E, UVRAG, FGD3, DCAF8, FNBP1, SMIM7, NKTR, COPB1, SNF8, HNRNPF, CARHSP1, KPNB1, SP110, SERPINB9, SAMD3, PPA1, PTPRE, NR3C1, CHD4, KMT2E, SEC62, IFI6, CTR9, PCBP1, PSMD13, EPC1, YME1L1, RABGAP1L, KLRC2, DGKD, WASF2, SRSF5, SP140, SORL1, FCER1G, LUC7L2, CCT2, EIF3A, CYTH4, ZCCHC7, UBE2V1, CD151, SKAP2, ISG20, MVD, PURA, CELF2, SPOP, SEC11C, FUBP1, ZNF493, GNPTAB, RBBP4, WNK1, ZNF106, NDUFB9, ATG12, DEF6, PARP1, GIMAP5, SYNC, HIGD2A, CLK1, PPP2R5E, KLRD1, LITAF, HNRNPAB, KXD1, CDK11A, PDLIM1, CCL4L2, LAPTM4A, BAX, STOM, KRI1, FAM133B, BPTF, NIPBL, SLC25A11, TUBB, LNPEP, EIF4G1, TESC, TOR1AIP1, ATP2B4, AKR1C3, CTSC, MYO1F, PHF20L1, NASP, SNX6, UPF2, PTPN22, LENG8, GLIPR1, BIRC6, BTN3A3, CD164, ELF2, PPP6C, AHNAK, TNFAIP8, POLR2A, DIDO1, REST, NCR1, IKZF3, IFI16, CCDC82, USP8, NDUFB8, EIF4A2, CD7, SACM1L, STAG2, INPP4A, CLEC2D, DDX17, DCK, CREBBP, KLF2, RASA3, SFT2D1, RAP1GAP2, RAC1, SMDT1, SMARCC1, GBP2, C1orf162, CYLD, PPM1K, PCSK7, NSA2, SNRNP200, HERPUD1, ADAR, SAMD9, RSF1, RPL38, ACTN4, WAPL, LY6E, COX5A, GAB3, KLRG1, MIER1, PPP2CA, CCNH, U2SURP, SLA2, CCDC88C, HAVCR2, HNRNPH1, KLRK1, VMA22, PITPNB, MICU2, OSBPL8, RPA2, HLA-DRB5, RPL41, UBC, ILF3, MAP4, DEK, PTPN1, SH2D2A, PRPF6, TRANK1, MAT2A, KMT2C, PPP3CC, XAF1, DHX36, PCM1, SPG11, CHURC1, CALCOCO1, PCF11, DDX3X, RBCK1, UPF3A, S1PR1, WSB1, ZNF800, KIR3DL1, C11orf58, SYNRG, GLG1, THUMPD1, GBP5, NLRC3, RANBP2, BCL11B, ZFP36L2, BUB3, IK, ZNF302, SLC38A2, NME2, ARGLU1, RBM39, RPL6, ATP6AP2, APBB1IP, CD8A, DNMT1, STK10, SLA, TMOD3, MRPL34, PIAS1, RC3H1, SRSF11, ITGB1, BBX, STK4, SYNE2, CD320, LPIN2, PWP1, CD96, ZNF207, MOB4, ELF1, BRD4, CASP8, MYBL1, EHD1, THRAP3, TGOLN2, HNRNPU, RBM4, GNLY, GSAP, SCAF11, TIAL1, HDAC1, AASDHPPT, ARF4, SEC63, PRKACB, PTK2B, LUC7L3, CALR, PDCD4, ELOVL1, ZC3H13, ZBTB7A, EPB41, MBNL1, XRCC6, ADSS2, ERICH1, COMT, FOXN2, NRDC, CD52, SMC3, RAB14, PSMA4, STK17A, GZMA, CCNL1, RBM6, PGK1, DGCR6L, RPL22L1, HLA-DQB1, UTRN, SRPRA, UBR2, SFPQ, PRPF40A, RPLP0, SPG7, PARP15, CDK12, GMCL1, BTN3A2, NPEPPS, LAIR1, ZNF638, SERINC1, DIP2A, CD226, IFI27L2, ARHGAP30, RAD21, DIAPH1, LRBA, UFM1, DNAJC1, MYCBP2, IL2RB, GADD45GIP1, TPST2, SUPT20H, PRP4K, TMEM123, YARS1, HDAC2, CALM2, GNAS, ITGAM, ACIN1, ZBTB38, AKAP9, ADH5, GIMAP2, RTF1, DDX46, TNIK, SEC61B, IL27RA, COPB2, VTI1B, FUS, SLC38A1, RPL13A, SNRPC, ERP44, YIPF4, PPHLN1, TNRC6B, SRSF1, PLCG2, VPS35, UBE2I, MLEC, ASCL2, SMC1A, PRKDC, ITK, BTN3A1, LAMP1, CCPG1, CYFIP2, XRN1, CD69, KLF6, EFR3A, TES, PRKAR2A, SETX, SET, H4C3, DNAJB14, ARID1A, APLP2, GLOD4, STAT4, NFATC2, NUCKS1, OPTN, BBLN, MMP23B, SLC25A5, TAX1BP1, ROCK1, LSM7, SSR1, BLTP1, TSPAN14, UPF3B, NCKAP1L, ITCH, GPS2, ARRB2, APOL6, DDX39B, ADRM1, NAP1L1, PARP10, EAPP, TRA2A, CXXC5, CDK17, HECTD1, AKAP13, PUM1, GNAI3, APOBEC3G, TOX4, SP100, SH3BP5, RPL27A, TCF25, S100A6, HLA-DRA, NUDT5, TRIM56, RNF125, ERCC5, USP47, CREBZF, CXCR4, ATM, RNF213, THOC2, CHD2, TMEM87A, ARL6IP4, PHF14, FLOT1, JMJD1C, KAT6B, RNPEPL1, VPS13C, APPL1, CD48, CLTC, PRRC2C, SENP6, HNRNPA2B1, PRPF8, PRSS57, PTPN18, CORO1A, REL, CPNE3, OCIAD1, PSMD2, SLC15A4, ARID4B, XRN2, WAS, CAPZA1, PLEKHF1, RAP1B, DUSP2, PIK3R1, ANXA6, ZNF24, ACTR2, TGFB1, KAT6A, SPEN, MYLIP, ITSN2, TMCO1, YBX1, SF3B1, ARHGEF2, SREK1, CDC42, PRMT1, RIOK3, FNTA, KIF5B, TMX4, MCTP2, CELF1, DYNC1H1, LCP2, CCAR1, USP16, IKZF1, AP3B1, G3BP1, CAP1, PFDN2, NEMF, GIMAP4, SPTAN1, TXNL4A, TMED9, ACAP2, ANXA5, DDB1, ALDH9A1, GCC2, CD3D, NFAT5, HELZ, TMEM160, PPP4R3B, STK38, CTSS, EPRS1, DDX18, SRRM2, FTH1, BIN1, PPP1CB, CD46, TTC14, GLUD1, HNRNPR, RNF216, ERGIC2, TAF1D, PTMS, DDX6, DYNLL1, OSTF1, EZR, CMC1, PCBP2, CHD1, G3BP2, PLAC8, OASL, HLA-E, DOCK10, HSP90AB1, KRAS, RGS3, RPS26, GIMAP7, PRPF38B, SLC25A39, PHIP, HERPUD2, ARL6IP6, SHOC2, FNBP4, HPS3, SPON2, DDIT4, KDM4C, MBD4, RPL26, LGALS3, USP28, RASGRP1, PTGDR, TCF12, MYH9, KIR2DL3, TMED4, B4GALT1, PRMT2, MYDGF, ATRX, SSB, FAM107B, MACF1, RSBN1L, RPL12, SERINC3, S100A10, GTF3A, LCP1, SSH2, BATF, AUP1, CYTH1, ITGAL, RRP1B, LASP1, SYNCRIP, NMUR1, YPEL3, POLR2B, FAM111A, SMCHD1, FRYL, FOXP1, RPL19, RSRP1, SYTL2, TAP2, HMGB1, UBLCP1, TMF1, ADD3, SPN, TAF15, DENND2D, FCRL6, CEP350, PTPRC, GTF3C6, TECR, IRF2, MED4, HSP90B1, ARFGAP2, TPR, CAND1, VCL, NME4, CDKN2D, PTBP3, ATF6B, TAP1, ARID1B, PTPN6, BAZ1A, PSIP1, LBH, USP33, SMNDC1, TRAF3IP3, RPS7, GON4L, DBI, PATL2, DUSP1, UBE2J2, UTS2, RPS29, ARL5A, VCP, TNKS2, SMARCC2
Column: 41514_2024_185_MOESM7_ESM.xlsx-NKT-name

Genes (250): HNRNPA2B1, MDH2, STK4, DNAJB1, NME2, DENND2D, YTHDC1, RPL23A, SH3BP5, RPS2, SRSF2, NDUFB9, DEK, RPS4X, RPLP0, PPDPF, S100A10, RPL14, ITGB1, BPTF, NFATC2, EIF3A, TTC14, BCL11B, SRSF11, SRRM2, PSME1, PPP1R15A, EIF3F, HLA-DRB5, RNF213, REL, CX3CR1, AAK1, RPL18A, WSB1, CD69, NACA, LNPEP, ACAP2, CXCR4, PRMT2, NUCKS1, FGFR1OP2, ROMO1, HSP90AA1, TPT1, LGALS1, SDF4, MYH9, HERPUD1, KMT2E, RPS3A, PLAC8, SYTL2, ISG20, CHD2, TRAF3IP3, TNRC6B, ARAP2, RPL5, CALR, KLF2, LUC7L3, APRT, EDF1, HLA-C, CMC1, PLEK, MT-ND4, CELF2, RPS3, TCF25, LENG8, TGFBR3, TUBB, CD7, SERF2, NSA2, ERP29, RPS7, PCBP1, COMMD6, HOPX, HMGN2, PRRC2C, SMDT1, TUBA1A, POLR2L, FXYD5, ARPC5, TGOLN2, ARHGAP30, OGT, CD53, N4BP2L2, FTH1, TC2N, NCOR2, UBXN4, RPL15, LTB, ARPC1B, PPP1R2, PYHIN1, CEP350, ZFP36, DDX46, PRPF38B, PPP2R5C, RPL39, KLF6, JUNB, ZBTB16, CD74, RORA, SLFN5, AHNAK, HLA-B, STK38, SYNE1, RPL27A, ACTR2, SAP18, RPL17, VIM, BZW1, MGAT4A, RGS10, PCBP2, RAC1, RPS29, RPL38, NCR3, WAS, FAM107B, ARHGAP25, GIMAP1, ALOX5AP, ARHGEF3, ARGLU1, BRD2, CLEC2D, TSPO, GIMAP7, S100A9, SYNRG, DUSP1, HNRNPU, SRSF1, RBL2, RAP1B, BIN2, SON, ROCK1, UTRN, PPIB, RPL6, MBNL1, CEBPB, GZMK, NR3C1, UBE2D3, TAF15, RPL8, EEF1B2, EPC1, KLRG1, CD3D, ITM2A, JAK1, PTPRC, SELL, KLRK1, GUK1, IFI16, HIGD2A, MACF1, ATM, RPL7A, RAB29, POLR2J3, DYNLT1, DDIT4, CD3G, RPL4, LCP1, ACTR3, DDX18, PNISR, GAPDH, RPL24, DDX17, NKTR, SEC61B, RPS26, CD52, RBM39, GZMH, SYNE2, RPL36AL, AKAP13, TXNIP, MAP3K8, DIP2A, MT1E, KTN1, PLP2, SRRM1, MT-ND1, SF3B4, ZRANB2, CDC42, SMCHD1, LBH, SRSF5, ARHGDIB, ANKRD44, PTGER2, CD164, ODF2L, GSTK1, COX6A1, ELF1, TAOK3, GTF3A, RSRP1, PCSK7, ITGA4, ATRX, MRPL10, STK17A, EIF3G, BIRC6, IL7R, IKZF1, COX8A, KLRD1, DUSP2, TMEM258, ZFP36L2, RPL23, ARID4B, KLRB1, CYTIP, CAPZA1, SCAF11, KLRC4, RPL19, MT-ATP6
Column: 41514_2024_185_MOESM7_ESM.xlsx-Tgd-name

Genes (338): APRT, HIGD2A, SARAF, TNFRSF4, GCC2, TXNIP, FKBP8, LGALS1, RHOA, MT-ND4, TAGLN2, UQCR11, RPS28, REL, TOMM20, COX8A, RPS17, CD74, SHISA5, ITGB7, NUCKS1, CXCR4, ARGLU1, IL32, HLA-DRA, NKTR, BSG, CLTB, BBLN, ARID4B, RNF7, SPSB3, RPL13A, RPS27L, EDF1, PRPF8, AUP1, CTSC, PRDX1, S100A4, JMJD1C, TAP1, IPCEF1, PIK3R1, CAMK4, TPM4, CHD3, DDX39B, MYL12B, GSTK1, ACTR2, PSMB10, NDUFB9, SERF2, PCBP1, CORO1B, ARF5, KMT2A, RALY, CDC42, TCF7, ANXA2, FBL, UCP2, AAK1, TMSB10, RPS26, GIMAP4, ATP6V0B, IL7R, PNISR, JAK1, ZFP36, P4HB, GTF3C6, RWDD1, GIMAP1, ISG15, MT1E, SF1, PPIB, NDUFA13, IL6ST, ARPC3, MT2A, ARHGDIB, RPS29, OXA1L, EPC1, OST4, MZT2A, RPS21, C19orf53, HSPA8, RGS19, CHCHD2, NHERF1, SH3BGRL3, RPL7, LUC7L3, LEF1, TMEM123, RPL27A, ACTG1, RAC2, SRSF11, CARD16, NME2, LY6E, N4BP2L2, SMCHD1, TAF7, CASP1, CCNL1, RPL9, POLR2J3, KPNB1, GNB2, COX5A, PCBP2, RASA2, FUS, H2AZ2, ZNF292, CSK, TSPO, HLA-DMA, STX16, CLIC1, PRRC2C, ZNHIT1, ARPC1B, VAMP8, SEC61B, MYO1G, FLT3LG, ALOX5AP, DOK2, BPTF, FAS, CTSA, IL10RA, COX6B1, SMDT1, PSMB9, COX5B, ANXA11, ABT1, SEC11C, SSNA1, OAZ1, GMFG, PCED1B, RNASEK, UBXN1, RPL39, HLA-DQB1, COTL1, TXN, MT1X, SELPLG, SLC25A5, TMEM219, TPR, UBE2L3, TNFRSF14, DOCK8, RPL21, PTPRCAP, DDX17, GAPDH, RHOG, HSPB1, CAPZB, HNRNPA2B1, EMP3, TTC14, C12orf75, COXFA4, NFKBIZ, RPL31, BTG1, PIM2, MLLT3, CNST, RBM39, MT-ATP6, IKZF1, ITM2B, SSR4, FLNA, SIT1, REEP5, S100A9, PPP1R18, CST7, LSP1, BCLAF1, S100A6, DUSP1, GBP5, GUK1, HSP90AB1, NAP1L1, ARL6IP4, TAF15, FXYD5, PSME1, SCAND1, DPP7, EZR, PPDPF, TTC3, GLRX, FCMR, MRPL54, CD99, CELF2, TGFB1, S100A11, FTH1, ATM, RPL41, CHD2, ZYX, LBH, CCDC107, NDUFA12, SOD1, SRP14, ETS1, GABARAP, BIN1, CD48, STK17B, PSMA1, BRK1, HCST, DBI, HLA-DRB5, RAC1, VAMP5, PSMA2, ARPC2, MT-ND2, UBE2D2, PFN1, CD2, SELL, STK4, HLA-DRB1, PRMT2, LIME1, PTPRC, KLF2, COPE, BAX, RPL36AL, PPP1R2, PSME2, HLA-DPA1, ICAM3, ARF1, EIF3E, NR3C1, RPS20, FNBP4, PLP2, MYLIP, BIN2, VIM, MBNL1, MCL1, PSMD8, NDUFS7, EIF4A2, CSTB, RPL38, AQP3, CHCHD5, CXCR3, RPL23, USP15, CRIP1, MRPL41, CYBA, ZC3HAV1, ISG20, GPBP1, RBL2, HERPUD1, MYL6, FOXP3, S100A8, NDUFA11, SNU13, ITGB2, LAT, LTB, ZRANB2, SON, RPS27, LGALS3, RPL37, SUB1, SRSF5, PNRC1, EIF3I, EIF4B, HCLS1, BCL11B, SESN3, CD3G, SNX17, RPL37A, YWHAB, ABLIM1, TRAPPC1, S100A10, HLA-DPB1, COX6A1, ALDOA, ADD3, HSP90AA1, HNRNPU, PPP1CA, CCNH, RSRP1, TWF2, PSMB8, COMMD6, COX6C, WDR83OS, CCR7, FOXP1, HBB, JTB, PSMA7
Column: 41514_2024_185_MOESM7_ESM.xlsx-Treg-name

Genes (15): HLA-B, PCBP2, SRSF11, HLA-DQB1, FXYD5, DDX17, RPS7, UBC, RPLP0, HLA-DQA2, RPL6, FTH1, BLOC1S1, NBPF14, CD74
Column: 41514_2024_185_MOESM7_ESM.xlsx-pDC-name

Genes (33): RPS29, MT-ND4L, MT-CYB, GAPT, ARGLU1, MS4A1, KLF2, BANK1, RPL7A, RPL6, HNRNPA2B1, RPS19, UBC, DAPP1, KLF6, JAK1, SON, RPL8, RPS3, HLA-DPA1, JUN, MARCHF1, HLA-B, RPS4X, CD74, SLC25A5, HLA-DQA1, RPL14, MT-ND5, RPL19, CYB561A3, PCBP2, FTH1
Column: 41514_2024_185_MOESM8_ESM.xlsx-B_atypical-name

Genes (562): ARHGAP17, DDX17, RPL19, TMEM248, SF3B1, PNRC2, PPP1R2, WARS1, CHD2, MARCKS, MBD4, FCRLA, DEK, BIRC3, UBXN4, ORAI2, SETBP1, POLR2J3, PLCG2, STK17B, GOLGB1, FAM3C, FCHSD2, GGA2, EPC1, MRPS24, IQGAP1, CEP350, TLK1, DHX36, CDC37, FGFR1OP2, HNRNPAB, SON, RBM6, TUBA1A, ARID4A, TPD52, XRN2, RSBN1L, U2SURP, HLA-DQB1, ATM, TP53INP1, DDX46, AKAP9, TRPM7, TMBIM4, BPTF, GRN, PDCD5, PCF11, RALGPS2, ZRANB2, SMIM14, MACF1, HNRNPH1, DDX18, BASP1, BTK, IKZF1, HNRNPL, LYSMD2, ACADM, GSN, UBE2I, GOLGA4, UTRN, CCNH, ARL6IP1, CRIP1, DCAF8, CIRBP, RBBP6, ACP1, RPL8, VHL, FNBP4, SMDT1, CYBB, CDKN1B, SMARCC1, PPDPF, ASH1L, GPATCH8, ARHGDIA, SPTBN1, UBE3A, RPL27A, COX6A1, CCT4, PHF3, NFATC2, DDX6, PPHLN1, SETD5, NPC2, DAPP1, ZCCHC7, TLE1, SYNGR2, TERF2IP, ZEB2, KLHL24, BAIAP3, DOCK8, LMBRD1, MIS18BP1, GAPT, MAT2A, TSPYL1, ANKRD44, FCRL3, TMF1, MT-ND4, TPP1, ZFC3H1, SEC63, TRAF5, TTC3, EIF1AX, CCNL1, JUN, SKAP2, LMAN1, DRAM2, NGLY1, NKTR, IL27RA, S100A10, PPM1K, CORO7, PARP15, NSA2, FUT7, CRIP2, ACAP2, RPL38, CXCR4, CAPZA1, PLAC8, CD81, ILF3, NSD1, VPS4B, ALDH9A1, BRD4, KLF6, MCL1, CCAR1, MORC3, SYNRG, EML4, ADAM19, EMD, KTN1, COX7C, DENR, RIC1, PPP3CA, WNK1, LAPTM4A, PLEK, SYK, KPNB1, GCC2, LYST, SMCHD1, TRA2B, MBNL1, MANBA, PPP2R5E, MRPS6, TNRC6B, ANXA2, USP1, TNFAIP8, TRIM22, TCF4, ETS1, PRDM2, ATRX, HLA-DOB, FCRL1, RPS2, RHOG, USP10, ARPC5, ACTR3, SSH2, ARGLU1, KLF2, SNX10, ITSN2, UBQLN2, APBB1IP, RPL36AL, HNRNPR, CCR7, RPS29, SECISBP2L, MTPN, UBE2N, MS4A1, ITGA4, FCRL2, SSR1, KDM5A, SAMD9, SPG7, PSMC6, ALOX5, SAFB2, GON4L, PRP4K, KMT2A, XRN1, HLA-DQA1, APOBEC3C, SUN2, CEPT1, SPSB3, NIPBL, RNF41, PTPRC, WASF2, SLC38A1, RBM39, PNPLA2, UBXN11, RHOH, NDUFA7, MNDA, CLEC2D, STX7, CHD9, PRRC2C, HSPB1, CD22, MYLIP, IDS, CCR6, RALBP1, ACTR2, PPP4R3B, ADD3, THUMPD1, RBM25, BDP1, PAX5, TAOK3, ISG20, WAS, RNF213, PLP2, ARHGAP15, TMT1A, MAP3K1, ZNF638, SRSF8, C16orf54, SENP6, PA2G4, ITM2B, ADRM1, C1GALT1, CCND3, TMEM219, JCHAIN, LYL1, BACH2, PLEKHA2, CD72, COCH, PRKD3, CHD4, SLU7, APPL1, STAG2, ANXA4, S100A9, NCOR1, TBC1D22A, ERAP2, PCBP2, HSP90AA1, METTL8, BCL11A, RC3H1, RAD21, TSC22D3, EIF3A, TAF15, GPX4, TRIM38, YY1, P2RY10, PRPF8, GUK1, GLIPR1, HLA-DMB, GLG1, ARL5A, NBPF14, TTN, STAT3, TIA1, HIGD2A, ZBTB20, UPF2, RPL7, PTPRCAP, QRSL1, UBR5, PLD4, SREK1, ITGB1, NT5C3A, ORMDL3, PLEKHJ1, CDC40, CPNE3, PCM1, SPOP, AKAP13, LGALS1, SLC75A1, GRAMD1C, DUSP1, COBLL1, MARCHF1, SRSF11, SF3A2, ARID4B, UCKL1, MPHOSPH8, RBM26, BIRC6, PRPF40A, CD180, RPS10-NUDT3, ROCK1, OSBPL8, ELF1, RPL13A, CYB561A3, AFTPH, SEC62, BLNK, CTSZ, RNH1, VCP, RPL23, SRSF1, OTUB1, SIGIRR, PHIP, CD164, NUCLEOLIN, EAF2, RALY, PRCP, DNAJB14, POU2F2, VPS13C, TSPAN13, LENG8, DPP7, OFD1, STK17A, ATP2B1, ITM2C, CPNE5, UCP2, LNPEP, SLC38A2, LBH, SH3BGRL3, NUMB, SRRM2, JMJD1C, CHD1, WSB1, TNKS2, TRA2A, KHDRBS1, PRPF38B, SCAND1, TGFBR2, CELF2, PAK2, CD48, PPA1, IFI16, NDUFB1, LIME1, SMC6, LUC7L3, CSNK1G3, VPREB3, HNRNPD, NEMF, AFF3, N4BP2L2, VPS36, FOXP1, SRRM1, FGD2, PTP4A2, RSRP1, PPP1R15A, PPP1CB, VPS35, PNRC1, ADAR, NCOA3, IRAG2, PHYKPL, IKZF3, ZNF800, LGALS9, CANX, XAF1, TMEM154, COPB2, REL, HLA-A, KIAA0040, ZNF296, BAZ2A, ZC3HAV1, PIKFYVE, NUCKS1, ATP6AP2, HNRNPA2B1, NT5C, RPS17, SFPQ, RPS26, LYZ, CDC42, ATOSA, KMT2C, ARF1, HVCN1, SMG1, DNAJC10, INPP5D, NFKBIA, UHMK1, SRPRA, SMAGP, IFNGR1, BAZ1A, YTHDC1, PCBP1, ARHGAP24, AP3B1, S100A11, MYCBP2, FCER2, RPS20, HLA-B, TCF25, DDX24, BCLAF1, NDE1, GPBP1, HNRNPU, AASDHPPT, TRABD, ANP32A, ZNF292, BANK1, NASP, ALOX5AP, DDX3X, ARF6, H1-4, HLA-DQA2, R3HDM4, SWAP70, TSTD1, SPEN, SEPHS2, UVRAG, COPB1, CD99, KRAS, SHOC2, TLR10, RNPC3, FIS1, JAK1, MALT1, NME3, SETX, DDAH2, WTAP, BLK, GSTK1, CTSS, G3BP1, HLA-DRB5, SCAF11, LPGAT1, ERICH1, HERPUD1, TAF1D, NR3C1, ABLIM1, TTC14, GLUD1, UBE2E3, EFCAB14, NOTCH2, SRSF2, DNAJA2, VPS28, EIF2S3, FUS, ZNF106, GNAS, GAPDH, RBCK1, TMEM165, SP140, NAP1L1, PRKDC, TMPO, SET, SP110, BBX, CAST, CYFIP2, GSTP1, HSP90B1, MDM4, STK4, UBE2B, THOC2, PSIP1, RAB29, AUP1, NPEPPS, MT-ATP8, ANP32E, TARDBP, PHF14, CARD16, RPL37A, DDIT4, TAGLN2, TRIM44, H4C3, DNAJC7, BAZ1B, CHD7, USP34, NCKAP1L, GPS2, AFF4
Column: 41514_2024_185_MOESM8_ESM.xlsx-B_memory-name

Genes (664): PCMTD1, AFF3, KMT2E, MANBA, HSPA8, ANKRD44, VCP, TLR10, PRDM2, G3BP1, PSMA4, LCP1, ZNF706, MORF4L1, PPP3CA, PPP1R18, MAT2A, PDCD6IP, VAPA, DDX21, PRRC2B, ACTR2, TBC1D22A, RPL5, RFTN1, KMT2A, ABLIM1, DEK, MTCH1, ACAP1, STK38, FUS, ARHGAP30, DAXX, SHOC2, EBF1, DCAF7, FRYL, CD82, ZCCHC7, BDP1, HMGN2, MAP1LC3B, MRFAP1L1, USP3, IFI16, GRB2, MBNL1, RERE, STAG3, VPS4B, UTRN, SKAP2, SRSF7, IER2, UBE3A, MYLIP, EAPP, TARDBP, RAB11A, SP110, PRRC2C, HP1BP3, FAM3C, FCRL2, CHD1, TIFA, CLK1, CCNL1, ORAI2, NIPBL, SNX29, ARL5A, CD180, HDAC1, ATM, OSGEP, SPI1, ID3, KLF2, SMC6, SCAF11, GLIPR1, REEP5, SKP1, RPS20, CIITA, BZW1, ACAP2, UPF2, GOLGA4, DR1, HHEX, DCK, RAD21, LITAF, LUC7L3, PSMC6, OSBPL8, PXK, EIF1AX, HVCN1, CNTRL, CLEC2D, RSBN1L, SEC63, NEMF, NKTR, RNASEH2B, CD79B, PRKCB, SRSF4, SMARCA5, RBM39, CDK13, RBM25, CAPZA2, KMT2C, HERC1, TMEM165, RBBP4, RPS29, NIPA2, AKIRIN2, LNPEP, PNPLA8, HNRNPU, SNX22, HIF1A, FCRL1, MACF1, TMEM50A, RAB10, CPNE1, TTC3, SNX6, KTN1, UBQLN1, BAZ1A, RALGPS2, ARID1B, HLA-DQA2, PITPNB, ARHGAP25, MAT2B, PRPF38B, C11orf58, NPEPPS, SRSF3, ARID4B, CAMK1D, UBE2J1, SRSF11, GRSF1, TNKS2, SFT2D1, CHD9, EEF1B2, PRELID1, DDX39B, TMEM123, DDX3X, STMN1, ATG16L2, STX7, CCAR1, RRAS2, CD53, CEPT1, RAB2A, LAIR1, SSR1, SRPRA, APLP2, MBD4, ARGLU1, SETX, EML4, WSB1, REL, DDX6, HSP90AA1, MARCHF1, HLA-DRB5, RSF1, ZRANB2, SECISBP2, TGOLN2, LYST, OFD1, ABRACL, CD22, TERF2IP, APPL1, CDK5RAP3, USP15, AKAP13, ODC1, ANXA6, MZB1, TRIM38, MDM4, TAOK3, GABARAPL2, UBC, PSMB3, IFT57, MAP3K8, VPS35, PHACTR1, SH3BP5, ETS1, RBM6, STK17B, CARD16, EMB, NACA, RTF1, KDM4C, ARL6IP5, DNAJC10, MT-ND4L, DAPP1, YBX3, ATP6V0D1, RABGAP1L, NBPF14, CLEC17A, GNAI2, EIF2AK3, RPS17, PUM2, CMTM6, STRBP, FERMT3, HSP90B1, PLCG2, CD200, LSM8, PLEKHG1, PPP1R2, PRPF8, S100A6, PLAC8, DOCK8, BLNK, AKIRIN1, SDHAF3, TPD52, RPS3, ARID1A, EMP3, CLK4, CDC40, PCDH9, TPR, SRRM2, PAK2, KHDRBS1, PHIP, RAP1B, PPP1CC, YTHDC1, SWAP70, PSAP, H4C3, RIOK3, PRCP, TMT1A, RAB30, VASP, ITSN2, HNRNPF, LUC7L2, BCL7A, ACTR3, BPTF, CNOT7, GGA2, MAPRE2, PLEKHA2, RPS9, RASA2, JAK1, GAPT, CD47, NSD1, ECHDC1, CCR6, HECTD1, BIRC6, CD72, PTBP3, SH3KBP1, MT-ND1, APP, PNISR, MTPN, PPP1R15A, TSPAN13, SRP9, MSL3, MTSS1, LBH, IFNAR1, HLA-DMB, ARPC4, CRIP1, MYL12B, ZC3HAV1, BBX, FAM133B, ARHGAP17, IQGAP1, UBLCP1, ERICH1, RASSF5, IFNGR1, CRBN, MAP3K1, CAP1, AP1S2, ITPR1, ATF7IP, HNRNPD, CRLF3, ADAM19, ST3GAL1, TUBA1A, LAPTM4A, CANX, KIF5B, SNAP23, IKZF3, EPC1, DDX24, ERH, U2SURP, NUCKS1, CHD2, CELF2, RPN2, HLA-DQA1, ATP10D, SPG7, S100A9, XRN2, STAT3, PCSK7, CAPZB, POLR2L, TMED5, PRDX2, TMBIM4, UHRF2, CCNG2, IFI30, FGFR1OP2, CYTH1, THOC2, RAPGEF6, STAP1, CHD7, THUMPD1, NCOA3, SREK1, WDR33, FYRD1, TTC14, UBAC2, CYB561A3, RPL8, ZNF292, ARPC5, MEF2A, ANKHD1, LYZ, ARL4A, PPP4R3B, YWHAZ, TRAM1, EIF4G2, RPL6, DDX17, CCT4, SMARCC1, ABHD14B, ZBTB20, NEDD8, PRP4K, PHF3, ARHGAP15, RSBN1, RAB7A, BTK, GTF2I, TAF7, DCAF8, RIC1, CDC42, METTL9, LENG8, NUMA1, OGT, LYSMD2, KIAA0040, MACROH2A1, KIF2A, SFPQ, CEP350, BNIP3L, MYCBP2, IQSEC1, ARF4, CCT2, PIKFYVE, BTLA, MIS18BP1, EIF3A, MOB1A, SMDT1, RBL2, ZNF638, ANP32A, BNIP2, SAT1, OSTC, STK4, DUSP1, HNRNPR, ATRX, PTPRC, SSB, RB1, GCC2, TMED4, XAF1, HLA-DPA1, SRSF5, TGFBR2, ADD1, PDCD10, RPS11, HLA-B, WASF2, TAF15, FAM13B, PHF14, SPTBN1, RSRC2, UVRAG, KLF6, TRA2A, TAF1D, MYH9, HNRNPH1, ZNF207, FLI1, CD48, DDX46, KDM5A, NCOR1, UFM1, PPM1K, LARS1, BUB3, TOP1, DDIT4, ZEB2, DEGS1, TNRC6B, SPEN, NR3C1, AFTPH, FNBP4, PNN, ADK, NRDC, CD69, MDH2, VHL, CCNDBP1, ATP2B1, SLC38A1, RAP1A, PLEKHF2, RAD23B, LYL1, FGD2, HMGB1, JMJD1C, ELF1, JCHAIN, TCEA1, JARID2, ARID5B, LRP10, CAST, PRMT2, ISG20, ITGA4, PRKACB, SMIM14, MOB4, DRAM2, TRAF5, ANKRD10, RPL13A, BRD2, GNAS, PRPF40A, FCRL3, DHX36, RTN4, TCF4, SRRM1, WIPF1, NUCLEOLIN, DYNLL1, RPL27A, BCLAF1, BCL11A, SMCHD1, TNFRSF13C, LSM10, PNRC1, CYFIP2, STAT6, PLD4, CCDC50, NIN, CYRIB, PARP15, ARL6IP1, KPNB1, ARF6, CDCA7L, P2RY10, ASH1L, FCHSD2, FOXP1, FNTA, MORC3, PPP3CC, TRIM22, RPL14, LSM14A, RBBP6, SERINC1, GLG1, PCM1, POU2F2, EPB41, RPL7A, NCKAP1L, CYBB, PLEK, USP34, FCER2, AKAP9, APBB1IP, EAF2, CHURC1, DDX18, UBXN4, KYNU, PAX5, ADD3, HNRNPA2B1, PABPN1, LIPA, BACH2, HNRNPA3, SRSF2, RSRP1, SRSF1, PSMB4, S100A8, PHYKPL, INPP5D, CTSS, CALM2, JUN, RPN1, SF3B1, CYCS, TMX4, CAMK2D, TFAM, HLA-DOB, ALOX5, CD164, MKRN1, CHD4, BANK1, RPL19, RHOH, RPAP3, SMG1, MPHOSPH8, RPLP0, RBM5, TAX1BP1, RPL23, MS4A1, MEF2C, MTG1, S100A4, IDS, POLR2J3, RNF213, GON4L, GPBP1, HSPE1, NOTCH2, TIA1, ITGB2, OSTF1, PCBP2, TCF25, PAPOLA, CREB1, ZNF24, DGKD, RBM17, ARHGEF1, EIF2S3, LAT2, RNMT, CSNK1A1, SON, SENP6, USP8, IKZF1, RPL38, FNBP1, DDX5, SLTM, NAP1L1, ANXA5, VPS13C, CD24, RPL7L1, XRCC5, EIF4A2, SSH2, TRA2B, NGDN, BRD4, CAPZA1, SSBP2, LBR, PRKDC, YWHAB, TRIM44, SESN1, UHMK1, LRRFIP1, NASP, SYK, ROCK1, N4BP2L2, TMEM154, SETD5
Column: 41514_2024_185_MOESM8_ESM.xlsx-B_naive-name

Genes (27): RPS7, RPS15A, RPS5, RPS12, RPL38, RPL11, RPL10, RPS14, RPLP0, RPS3A, EEF1B2, RPL19, LUC7L3, RPL14, EEF1A1, GAPDH, RPL12, NAP1L1, RPL6, RPS23, RPS13, RPL18A, RPL7A, RPL32, RPS3, RPL28, RPL5
Column: 41514_2024_185_MOESM8_ESM.xlsx-CD34-name

Genes (221): UQCR11, TRAF3IP3, PCBP2, PTPRC, NFATC2, FGFR1OP2, SH3BP5, UBXN4, UHMK1, PAK2, RPS17, SON, CALM2, RPL19, MT-ND1, ITM2C, SLFN5, ZNF292, RPL23, KPNB1, TMA7, VIM, GIMAP7, UBXN1, NDUFA3, CASP8, DIP2A, TLN1, GAPDH, CD46, MTPN, LCP1, CD3D, CAPZA2, PYHIN1, PLAC8, ITGB1, CELF2, RPL12, CD52, SCAF11, PPP1R2, MBNL1, FTH1, EIF3F, ATP2B4, TXNIP, DDT, RPLP0, RPL15, CORO1A, GZMB, IFI16, PPDPF, RPS20, RPL10A, HERPUD1, DUSP1, ERAP2, SH2D2A, AAK1, SNRPG, NKTR, CHURC1, COX4I1, CD164, AHNAK, KLF6, CMTM6, KLF2, VPS26A, RPL17, PDCD10, PABPC1, ARPC5, ACTR3, YWHAZ, RPL4, DNAJB14, SNRPB2, CD3G, DDX18, RPL8, ITGB2, DYNLL1, FTL, RPS28, STK4, COX7C, RPLP1, CD53, COX7B, RPL27A, KTN1, RPS26, PGK1, CX3CR1, ACTB, RPL6, MORF4L1, GZMA, HLA-DRB1, CELF1, RPL37, UCP2, RPL38, CCL4, LENG8, MT-ND6, RPS27, TMBIM4, ITGAM, DUSP2, BCAP31, ACTG1, TC2N, EIF5, RPL36, FNBP4, SYNE1, H4C3, ABRACL, ADD3, CFL1, HSP90AB1, YTHDC1, WAS, DOCK8, RPS29, EPC1, SRSF11, POLR2L, DEF6, HLA-DRB5, ZEB2, ARPC4, CRIP1, RBM39, ARRB2, RPL7A, ROMO1, RNF149, RPS21, ARHGAP30, SHISA5, RPL5, CSK, LUC7L3, SF3B1, HLA-DPA1, TNRC6B, N4BP2L2, FYN, HNRNPA2B1, RPS10-NUDT3, PCBP1, PLEK, HOPX, PRPF8, S100A9, RPL37A, CD74, SPOCK2, MT-ND4L, RPL41, EMD, COX6C, RPL23A, CCNH, FXYD5, PRRC2C, EIF3G, ITM2A, CD48, PPP1R15A, DDX17, ITM2B, UBC, RPS2, MT-ND3, DEK, RPL39, TIMP1, IFITM3, ACTR2, RPN2, KLRG1, ACAP2, RPS3, GLUD1, NACA, TTC14, ZRANB2, NDUFB1, ATP1A1, RPL29, RPL3, HCST, PRMT2, DDIT4, FUS, JAK1, ATM, TMEM258, SMG1, RSRP1, CDC42, EEF1B2, ZFP36, MYCBP2, RPL14, CXCR4, IL2RG, TPT1, UBL5, CHD2, ARGLU1, NUCKS1, EEF1D, RAB2A, SRRM1
Column: 41514_2024_185_MOESM8_ESM.xlsx-CD4_CTL-name

Paper: PMC11606963 (part 15 of 27)
